Paper: PMC10541452
Source: Rummagene, which extracts columns of genes from supplementary tables. Genes are given as human symbols even where the study used another organism, and not in the table's order.

Column: 41598_2023_Article_41942.nxml--Human_ortholog_gene_protein
Genes (67): ACE ACTN2 CALCR CASQ2 CDH2 CREM DES DMD DMPK DSC2 DSG2 DSP FKBP1B GJA1 GJA5 HCN1 HCN2 HCN4 HRAS ILK IRX3 ITGB1 JDP2 JPH2 JUP KCNA1 KCNE1 KCNE5 KCNJ2 KCNJ3 KCNN2 KCNN3 LDB3 LMNA LMOD2 MAP2K4 MECP2 MYH6 NKX2-5 NLRP3 NOTCH1 OBSCN PITX2 PKP2 PLN PPP1R13L PRKAG2 REST RPSA RYR2 SCN3B SCN5A SLC8A1 SLN SMO SORBS2 STK11IP TBX2 TBX3 TBX5 TGFB1 TMEM43 TNNI3 TNNT2 TRPM4 VASP VCL
